Paper: PMC2746983
Gene lists read by software from the paper's tables and supplementary files (Rummagene). Names were converted to human gene symbols, whatever the organism studied; row order is not kept.

Column: v1.xml-TABLE_I-Carbon
Genes (9): C12orf57 C3 C4A C5 C6 C7 C9 PLAC8 SUPT20H
